Gene lists read by software from the paper's tables and supplementary files (Rummagene). Names were converted to human gene symbols, whatever the organism studied; row order is not kept.

Genes (66): MFAP5, SIGLEC1, LRP1, COL5A1, CD3D, MRC1, ITK, IFNG, TNFRSF13C, DERL3, EPCAM, TNFRSF17, FGF2, CD3G, LUM, IL4I1, CD3E, SLAMF7, MMP2, CD5, PDGFRB, CD68, CXCL12, BLK, STAP1, MZB1, CD22, COL1A2, MKI67, FBLN1, COL6A3, FCRL5, COL6A2, COL1A1, CD19, CXCL10, JSRP1, MS4A1, CD8B, CD79B, FAP, PDCD1, PDGFRA, IGLL5, PAX5, CD163, CD28, CD79A, NCOR2, CD248, CD8A, CR2, ACTA2, PRF1, MMP3, MSR1, COL6A1, CXCL9, TBX21, CSF1R, CD274, TRAT1, IL10, TNFRSF13B, CD247, GZMB
Column: 41598_2024_69198_MOESM12_ESM.xlsx-Supp_Table_2-Unnamed_1; 41598_2024_69198_MOESM16_ESM.xlsx-Supp_Table_6b-Supplementary_Table_6b_Effects_of_varying_the_feature_extractor_in_MOSBY_gene_models

Genes (64): JSRP1, CD247, CR2, MKI67, ITK, CD22, ACTA2, FCRL5, CD28, IL4I1, COL1A1, CD8B, COL6A1, EPCAM, CD19, MRC1, FAP, CD68, CD274, COL6A2, IGLL5, MMP2, CSF1R, MMP3, COL6A3, MZB1, CD248, PAX5, CD79A, CD5, CXCL9, STAP1, IFNG, LUM, LRP1, PDGFRA, CXCL10, CD3E, TNFRSF13B, MSR1, TNFRSF13C, CXCL12, TRAT1, SLAMF7, TBX21, IL10, COL1A2, FGF2, BLK, MS4A1, SIGLEC1, CD3D, CD3G, PDGFRB, DERL3, GZMB, MFAP5, PRF1, CD8A, CD79B, TNFRSF17, CD163, FBLN1, COL5A1
Column: 41598_2024_69198_MOESM12_ESM.xlsx-Supp_Table_2-Unnamed_2

Paper: PMC11303705
